Paper: PMC7724517
Source: Rummagene, which extracts columns of genes from supplementary tables. Genes are given as human symbols even where the study used another organism, and not in the table's order.

Column: mmc3.xlsx-Published_ChIP_experiments-Published_ChIP_experiments_with_peaks_at_the_Nanog_promoter_region_related_to_Figure_1F
Caption: See also Figure S1 and Tables S1 and **S2**  Table S2. Published ChIP Datasets and ChIP-Atlas Accession Numbers, Related to Figure 1
Genes (23): ADNP, ARID1A, BRD2, BRD4, CTCF, CTR9, DPPA2, DPPA4, EZH2, GTF3C1, HDAC2, JARID2, KDM2B, KLF4, MYBL2, NELFA, POU5F1, RAD21, SOX2, STAT3, SUMO2, TBX3, ZFP57

Column: mmc3.xlsx-ChIP-Atlas_Nanog_binders-ChIP-Atlas_accesion_numbers_with_peaks_at_the_Nanog_promoter_region_related_to_Figure_1G
Caption: See also Figure S1 and Tables S1 and **S2**  Table S2. Published ChIP Datasets and ChIP-Atlas Accession Numbers, Related to Figure 1
Genes (21): ADNP, ARID1A, BRD2, BRD4, CTCF, CTR9, DPPA2, DPPA4, EZH2, GTF3C1, HDAC2, JARID2, KDM2B, KLF4, NELFA, POU5F1, RAD21, SOX2, SUMO2, TBX3, ZFP57
